Gene lists read by software from the paper's tables and supplementary files (Rummagene). Names were converted to human gene symbols, whatever the organism studied; row order is not kept.

Genes (272): RBM14, RPS6KA3, MYL9, EIF5B, NOMO2, MT-ATP6, IK, LUC7L3, RPL18, LSS, RANBP1, TOMM34, SMARCA2, PON1, MIIP, DPP3, RAB5A, PABPN1, SF3B6, HMGB2, PRPF4, RGPD5, CD9, SETSIP, SLC12A2, XPNPEP1, RAB8A, INF2, PLD3, CCDC47, ATP6V0C, ITGA3, DIS3, BAG2, SMAD2, PTRH2, PDHB, RAP2B, DTYMK, U2AF2, THRAP3, NBR1, ABHD14B, GBA1, SCAMP3, RAC1, SLC25A10, PIGS, DKC1, COLGALT1, HNRNPUL1, CAV1, SLC25A12, PDXDC1, ERGIC1, ELAVL1, RRBP1, CARS1, TPP2, DEK, ABCE1, SAMHD1, ATP5PB, SLC25A4, PAIP1, NUP205, TAP2, RPL28, DUSP3, COIL, ABCF2, GSPT1, PREP, TOP2A, PLEKHG5, TMCO1, EWSR1, TNPO3, H3-3A, DHCR24, WDR3, UBA2, ABCF1, IDE, IGF2BP3, SRSF10, SMARCA5, CFL2, MRPS34, NDUFS8, ANO10, HIPK4, OR1M1, RBM3, RAB1A, UBE2V1, TUBA1A, GNPNAT1, PSMA7, EDRF1, IPO4, FSIP2, ELOB, CDK9, MCCC2, TOM1, EMG1, TTC9C, AP1S1, SLIRP, LAMP1, RHOG, PGRMC1, NUP98, TMEM214, NXF1, LNPEP, HIGD1A, PRPF6, SF3B2, ATAD3B, CCPG1, NUDT21, CORO1B, PDCD5, DYNC1LI1, PDE12, UBAP2L, TUBB4B, CYFIP1, TXNDC17, NAA25, EIF4H, H2AC18, SUMO1, NDUFV2, VPS53, EIF3CL, CPT1A, AHCYL1, PSME1, HIBADH, MANF, POR, MTHFD1L, PLXNB2, TMEM14C, DERL1, PDE3A, SPCS3, MRPS23, SRGAP2B, PALLD, CPSF6, TKFC, RPF2, EIF4A1, SART1, SNRPD1, GSTK1, CAST, SEC63, TCERG1, TMEM126A, CDH13, ATP6V0A1, FUBP3, EMC2, RTN4, COTL1, EIF1AY, COASY, DDX1, DMRTA1, IPO9, PSMB3, UTP15, RRAGB, CDK11A, NARS1, PRKCB, ELOC, EXOC4, AAAS, EIF5, STT3A, ANP32E, CAPN1, MCAM, SACM1L, EIF4E1B, CDIPT, ATP6AP1, RPL36AL, ABCB7, LSM3, MMS19, INPPL1, EIF2B4, UHRF1, TRIM23, VAPB, SSR4, TOR1AIP1, DYNC1H1, KTN1, PDIA6, CAD, EPHA2, CBX5, USP7, PSMA1, PGM3, SUMO4, CNOT6, PSMB5, MAN1B1, PCK2, ACAD9, TEX10, BAX, TRIM25, SEC11A, AP3B1, NAT10, MYO1E, PPP1CC, RPL37A, GNL3, TMED7, FKBP9, ABCD1, NTMT1, ZNF292, TRMT112, CNOT9, PPIH, ZC3HAV1, RHOA, SMC3, RAB21, HNRNPDL, LUC7L2, RAB38, DDX47, EHD1, ITIH3, IFIT5, PSMA2, LIMA1, PICALM, NUP133, SEC13, S100A4, PFN2, CAPNS1, HRG, ARPC5L, USO1, FARSA, RPL3, EEF1E1, H3C15, LAMTOR1, RETSAT, CLPTM1L, ATP2B1, CDC73, PEPD, MTPN, TAP1, ALPL
Column: 12864_2024_10530_MOESM1_ESM.xlsx-Table_S7-Unnamed_1

Paper: PMC11451205
